Paper: PMC6246931
Gene lists read by software from the paper's tables and supplementary files (Rummagene). Names were converted to human gene symbols, whatever the organism studied; row order is not kept.

Column: CAM4-7-5716-s002.xlsx-resultmuch_txt-Table2_The_overall_survival_OS_analysis_of_downregulated-hypermethylated_genes
Caption: cause few potential genes undiscovered in 803 known oncogenes. In the Tables S1 and **S2**  Click here for additional data file
Genes (114): ABCA3, ACVRL1, ADAMTS4, ADCY4, AGER, ANGPT1, APOA1, ARHGEF15, ART4, ASPG, CALCRL, CASKIN2, CAV1, CCDC141, CD300LG, CD36, CD93, CFP, CHRM1, CLDN11, CLDN18, CLDN5, CLEC4M, COLEC10, CRYAB, DAPK2, DENND3, DES, DLC1, DPEP2, DUOX1, DUOXA1, ECSCR, EDNRB, ENTREP2, EPAS1, ESAM, F10, FABP4, FAM107A, FCN3, FLACC1, GATA2, GKN2, GP9, GPM6A, GPR146, GRK5, GSG1L, HSPB8, IL17D, IQSEC3, ITIH5, KCNK3, LIMS2, LIN7A, LRRK2, LRRN3, LTC4S, LYVE1, MFSD2A, MMRN2, MUSK, MUSTN1, MYADM, MYO7B, NECAB1, NHSL1, NKAPL, NMUR1, NRN1L, NTM, PALM2AKAP2, PDLIM2, PEBP4, PI16, PLA2G4F, PTCRA, PTPRB, RAMP2, RAPGEF4, RASIP1, RD3, ROBO4, RXFP1, S100A3, S1PR1, SELP, SEMA3B, SFTPA1, SFTPC, SLC19A3, SMAD6, SMAD9, SOX7, STX11, SYT15, TAL1, TAMALIN, TBX4, TEK, TGFBR3, TGM1, THSD1, TMEM204, TMEM88, TNS1, TRIM71, USHBP1, VEPH1, VWF, WNT7A, WWC2, ZDHHC19

Column: CAM4-7-5716-s001.xlsx-resultmuch_txt-Table1_The_overall_survival_OS_analysis_of_upregulated-hypomethylated_genes
Caption: limitations may cause few potential genes undiscovered in 803 known oncogenes. In the Tables **S1**  Click here for additional data file
Genes (339): A2ML1, ABCA4, ABCC11, ABCC2, ABCC3, ACTBL2, ADAM12, ADAM8, ADAMTS12, ADAMTS14, ADAMTS16, ADM2, AGR2, AIM2, ALDH3A1, ALDH3B2, ALOXE3, ANKRD22, ANO7, APOBEC1, ARL14, ASPHD1, AURKA, B3GNT3, B3GNT6, B4GALNT2, BAIAP2L2, BBOX1, BEAN1, BFSP2, BHLHA15, BHMT2, BLK, BMAL2, BNIP5, BRDT, BUB1B, C11orf86, C12orf56, C2CD4D, C4BPB, CA9, CACNA1B, CACNA1E, CALHM3, CAPN14, CAPN5, CARD11, CASKIN1, CBX2, CBY2, CCL22, CCN4, CD1A, CD79A, CDK5R1, CEP55, CFB, CGREF1, CHRNA6, CHST4, CHST6, CKM, CLMB, CNTN2, COL17A1, COL1A1, COL22A1, COL5A1, CP, CPLX2, CPNE7, CR2, CSMD2, CST1, CST4, DEPDC7, DGKI, DIO2, DLL3, DMGDH, DMRT3, DNER, DSP, DUSP4, ENTPD2, ENTPD8, EPHB2, EPHX4, EPN3, EPS8L3, EZH2, FABP7, FAM135B, FAM163A, FAM178B, FAM90A1, FBXO32, FCRL2, FCRL4, FCRL5, FCRLA, FHOD3, FMO1, FNDC1, FSTL4, FUT6, GALNT7, GAP43, GDA, GJA9, GJB2, GJB3, GJB4, GJB5, GLB1L3, GLYATL2, GNB3, GPR84, GPR87, GPRIN1, GPX2, GREB1L, GRHL3, GRIP1, HAVCR1, HECW1, HHIPL2, HKDC1, HMGA1, HMGA2, HNF4A, HROB, HS6ST2, HSF2BP, HTR1D, HTR3A, IGF2BP1, IGFL2, IGSF9, IGSF9B, IL12RB2, IL20RB, IL31RA, IL4I1, INHA, ITGA11, ITPRID1, IVL, JAKMIP3, JSRP1, KBTBD12, KCNG1, KCNH8, KCNK12, KCNK9, KCNN4, KCNQ3, KCP, KHDC1L, KIF1A, KIF26B, KISS1, KLHDC8A, KPNA7, KRT15, KRT6A, KRT6B, KRT6C, KRT80, KYNU, LCN2, LGR4, LPO, LRRC15, LY6D, MAGEA3, MCM2, MEGF10, MIOX, MMP1, MMP12, MMP13, MMP3, MS4A1, MSMB, MUC13, MUC21, MUC4, MUC5B, MUC6, MXRA5, MYEOV, MYO3B, NCAPH, NECAB2, NGEF, NKAIN1, NMNAT2, NPTX1, NPW, NQO1, NR0B1, NUP210L, NUP62CL, OGDHL, ONECUT2, OPCML, OVOL1, P2RY6, PADI1, PAEP, PAX7, PCDHGA1, PCP4, PFKP, PGLYRP3, PKIB, PLAAT1, PLAU, PLEK2, PLXNB3, PNMA3, PNOC, PODXL2, POF1B, POSTN, POU2AF1, POU6F2, PPEF1, PPFIA4, PPP1R14D, PRAME, PRC1, PROC, PROM2, PRSS1, PSCA, PTPRH, PTTG1, RAB26, RAB3B, RAD54B, RASAL1, RCOR2, RECQL4, REG1A, RHBDL1, RHBDL2, RHOV, RRM2, RUFY4, S100P, SACK1A, SACK1B, SALL1, SBK1, SCN8A, SDCBP2, SERINC2, SERPINA4, SERPINB3, SERPINB5, SERPINB7, SGK2, SLAMF9, SLC13A5, SLC17A9, SLC1A7, SLC24A2, SLC25A21, SLC28A2, SLC2A1, SLC35F3, SLC5A12, SLC6A17, SLC6A3, SLC7A11, SMOC1, SNCG, SPOCK1, SPRR1A, SPRR1B, SPRR2A, SPRR2D, SPRR3, SPTB, SRD5A1, SRPK3, SRPX2, SRRM3, ST6GALNAC1, STRA6, STX1A, SULF1, SYT13, TCN1, TEKT5, TERT, TESC, TEX11, TEX15, TFF1, TFF2, TFR2, TGM5, THBS2, THPO, TLL2, TMEM156, TMEM184A, TMEM45A, TMPRSS4, TNFRSF9, TNS4, TOX3, TP63, TRIM10, TRIM15, TRIM29, TRIM31, TRIP13, TRPM8, TRPV3, TTYH1, UCHL1, UGT1A6, UGT1A9, UGT8, UNC5CL, USH1C, VIL1, VSX1, VTCN1, WFDC10B, WIPF3, XDH, ZNF229, ZYG11A
